Paper: PMC6600433
Gene lists read by software from the paper's tables and supplementary files (Rummagene). Names were converted to human gene symbols, whatever the organism studied; row order is not kept.

Column: ijms-20-02635-s001.xlsx-Concordant_mRNAs_tissue_SAEC-mRNA
Caption: Click here for additional data file
Genes (41): DDX24, HS3ST3B1, SH3BP2, WDR74, PIKFYVE, ANLN, SDHD, MAML1, ADH5, IKZF2, S100A5, TGM2, VMA22, PNRC2, PIGS, MYBPC2, PSD4, SLC30A7, MAN2B2, CAND1, UBE2E1, SEL1L, INTS4, MINDY3, RNF19A, XRN2, TMPO, PRIM2, TTLL7, SLC7A1, CYCS, THAP12, SGO2, DENND5B, IL1R1, KIF14, MAD2L1, PIGU, VAC14, ARF1, TMPRSS6

Column: ijms-20-02635-s001.xlsx-Concordant_mRNAs_tissue_HMVEC-mRNA
Caption: Click here for additional data file
Genes (23): ABCE1, CAND1, SH2D1A, H3C7, UBE2E1, NPM1, PPP1CC, ZC3H13, SLC22A5, SMARCAD1, MID1, EIF4B, LXN, IKZF2, SDHD, PIKFYVE, TFEC, TGM2, IL1R1, SLC30A7, SH3BP2, NUDT8, H2AC16

Column: ijms-20-02635-s001.xlsx-Concordant_mRNAs_blood_SAEC-mRNA
Caption: Click here for additional data file
Genes (8): SLC7A1, SH3RF3, SYTL3, PER1, CFTR, HMGB2, HSD17B2, RIMKLB

Column: ijms-20-02635-s001.xlsx-Concordant_mRNAs_blood_HMVEC-mRNA; ijms-20-02635.nxml--mRNA
Caption: Click here for additional data file
Genes (8): PER1, KRT79, MID1, SLC22A5, H3C10, SHCBP1, TUBA1B, KPRP
